Paper: PMC3269463
Source: Rummagene, which extracts columns of genes from supplementary tables. Genes are given as human symbols even where the study used another organism, and not in the table's order.

Column: 1471-2164-12-501.pdf-5-Genes
Genes (34): CHRM4, ROR1, IL17A, ATF6, PRKG1, CXCL8, LECT2, IL12RB2, SFTPA1, SCN4B, SPINK5, CTLA4, MMP9, COL14A1, ABCA8, AHNAK, RGS4, CD28, FBXW4, RARB, CD8A, WNT7A, PLK1, TSPAN8, CPN1, P4HA2, CCN4, SULF2, HAS3, NOS2, GNAQ, F10, COL5A2, FMN2

Column: 1471-2164-12-501.pdf-6-Genes; 1471-2164-12-501.nxml--Genes
Caption: validate the microarray results, we designed primers for some high-confidence genes such as CD8α, CTLA**4**  Validation of microarray results by quantitative PCRCTLA-4CD8αCD8βUSP18TNFRSF6BMMP2IL8GHR
Genes (6): CXCL8, GHR, MMP2, USP18, TNFRSF6B, CTLA4
